Gene lists read by software from the paper's tables and supplementary files (Rummagene). Names were converted to human gene symbols, whatever the organism studied; row order is not kept.

Genes (719): AARS2 ABCA1 ABCA4 ABCA7 ABCC10 ABCC6 ABCG1 ABCG4 ABCG5 ABCG8 ABHD12 ACAD10 ACAT1 ACER1 ACHE ACOT8 ACTG1 ACTL6B ACTN1 ADAM10 ADAM9 ADAMTS18 ADAMTS9 ADAMTSL5 ADAT1 ADGRV1 AGBL5 AGFG2 AHI1 AHR AIPL1 ALDH1A2 ALDH2 ALMS1 ALOX5AP ALYREF ANAPC11 ANKRD52 ANKRD54 ANKRD60 ANKS6 AP4M1 APC2 APCDD1L APOA5 APOB APOE AQP9 ARHGAP21 ARHGDIA ARHGEF18 ARID3A ARL16 ARSG ASPM ASPSCR1 ASRGL1 ATXN2 ATXN7 ATXN7L1 AZGP1 AZU1 BAG6 BAHCC1 BAIAP2 BAIAP2L2 BBS1 BBS2 BBS4 BBS9 BCAM BCAR1 BCL3 BEST1 BLOC1S3 BLTP2 BPIFC BSG BTBD16 C10orf88 C19orf25 C1QC C1QTNF5 C1R C1S C22orf23 C22orf42 C3 C4A C4B C4BPB C5 C6 C8A C8B C9 CA4 CABP4 CACNA1F CACNA2D4 CAPN11 CAPN5 CAPS CARD10 CASP6 CATSPERD CBLC CC2D2A CCDC57 CCDC63 CCHCR1 CCL17 CCL2 CCL22 CCT2 CD36 CD40 CD46 CD59 CD63 CD70 CD93 CDC34 CDC42EP1 CDH22 CDH23 CDH3 CDHR1 CEACAM16 CEACAM19 CEACAM20 CEP164 CEP19 CEP250 CEP290 CEP78 CETP CFAP410 CFAP418 CFDP1 CFH CFHR2 CFHR3 CFHR4 CFHR5 CHM CHMP7 CIAPIN1 CIB2 CIMIP1 CKM CLASRP CLCC1 CLN3 CLPP CLPTM1 CNGA1 CNGA3 CNGB1 CNGB3 CNN2 CNNM4 COL11A1 COL15A1 COL25A1 COL2A1 COL4A3 COL4A4 COL8A1 COL9A1 COPS6 COQ10A COQ9 CPNE2 CR1 CR2 CRB1 CRB3 CRX CS CSMD1 CSMD2 CSMD3 CSNK1E CSPP1 CTCFL CTNNA1 CTRB2 CTSA CTSD CUX2 CUZD1 CX3CR1 CYP3A43 CYP46A1 CYP4V2 DAZAP1 DCAF5 DCBLD2 DDX17 DENND1B DENND1C DGKA DHRS13 DHX38 DICER1 DLK2 DMBT1 DMD DMPK DMWD DNAJC14 DNAJC21 DOK4 DRC5 DTHD1 DTX1 DUS1L DUS3L EFNA2 EGF EIF3L ELANE ELFN2 ELMO2 EMC1 EML2 ENTPD4 EPHB4 EPO ERBB3 ERCC1 ERCC2 ERCC6 ESPN ESYT1 EXOC2 EXOC3L2 EXOSC2 EYS F2 FA2H FAM161A FAM216A FAM222B FAM227A FAM24B FASN FBLN5 FBXO24 FBXO46 FBXO7 FCN1 FCN3 FGF22 FILIP1L FLOT2 FLVCR1 FOXN1 FSCN2 FUT3 FUT5 FUT6 FZD4 GABARAPL2 GAL3ST4 GALNT12 GALR3 GAMT GAR1 GCAT GCGR GDF11 GDF6 GGA1 GIGYF1 GIPR GJC3 GNAT2 GNB2 GNPTG GPIHBP1 GPR108 GPR158 GPR179 GPS1 GPX4 GRIN3B GRK1 GRM6 GTF2F1 GTPBP2 GUCY2D GZMM HARS1 HCN2 HECTD4 HERPUD1 HGS HK1 HLA-B HLA-DQA1 HLA-DQB1 HLA-DRB1 HLA-DRB5 HMCN1 HMX1 HSD11B1L HSP90AB1 HSPH1 HTRA1 HVCN1 IFT140 IFT172 IFT20 IFT27 IFT81 IFT88 IKZF4 IMPDH1 IMPG1 IMPG2 INPP5E INSR INVS IQCB1 IRS1 ITGA7 ITGAM ITGAX ITGB2 ITM2B JAG1 KARS1 KCNT2 KCNV2 KHSRP KIAA1217 KIAA1549 KIF11 KISS1R KIZ KLC3 KLHL7 LAMA1 LCAT LDHD LDLR LDLRAP1 LIPC LMBRD2 LMF1 LMTK1 LNP1 LONP1 LOXL2 LPL LRAT LRCH4 LRIT3 LRP5 LRRC45 MAFF MAFG MAPKAPK3 MARK4 MASP1 MASP2 MBD3L2 MBD3L3 MBD3L5 MBLAC1 MCM7 MED16 MEPCE MERTK MFN2 MFRP MICALL1 MIDN MKS1 MLKL MLLT1 MMP19 MMP9 MRPL12 MT1B MT1F MT3 MTRFR MTTP MVK MYADML2 MYL6B MYO7A NAA25 NABP2 NBAS NDUFA11 NDUFS7 NEK2 NEK8 NEURL2 NEUROD1 NFKBIE NFKBIL1 NIPSNAP3A NKPD1 NKX2-6 NKX3-1 NLK NLRC5 NOL12 NOS2 NOTUM NPB NPHP1 NPHP3 NPHP4 NPLOC4 NR2E3 NR2F1 NRTN NSMCE4A NUP93 NYAP1 NYX OAS1 OAS2 OAS3 OAT OFD1 OGFOD1 OPA1 OPA3 OPN1LW OPN1MW OPN1SW OR10A7 OR13C2 OR13C5 OR13C8 OR13C9 OR13D1 OR13F1 OR2AE1 OR2W3 OR6C3 OR6C65 OR6C68 OR6C70 OR6C74 OR6C76 OSMR OXLD1 PA2G4 PALM PAN2 PANK2 PAX2 PCARE PCDH15 PCIF1 PCK1 PCOLCE PCSK4 PCSK9 PCYT1A PCYT2 PDE6A PDE6B PDE6C PDE6H PDXP PDZD7 PEBP4 PEX1 PEX2 PHF12 PHYH PICK1 PIGS PILRB PITPNM3 PLA2G12A PLA2G6 PLEKHA1 PLK4 PLTP PMEL PMEPA1 PNPLA6 POC5 POLH POLR1G POLR2E POLRMT POMGNT1 PPM1N PPP1CC PPP1R13L PPP1R35 PPTC7 PRDM13 PRLR PROCA1 PRPF3 PRPF31 PRPF4 PRPF6 PRPF8 PRR22 PRSS57 PRTN3 PSPN PTBP1 PTPN11 PTPRS PVRIG PYCR1 R3HCC1 RAB28 RAB34 RAB5B RAD1 RAD51B RAD9B RANBP3 RANBP3L RAX2 RB1 RBP3 RDH12 RDH5 RELB RFNG RFPL2 RFPL3 RFX2 RGR RGS9 RGS9BP RHOBTB2 RICTOR RIMS1 RINT1 RLBP1 RNF126 ROM1 RORB RP1 RP1L1 RP9 RPE65 RPGR RPGRIP1 RPGRIP1L RPH3A RPS15 RRH RS1 RSKR RSPH6A RTN2 RXFP2 SAFB2 SAG SAP25 SARM1 SARNP SBNO2 SCARB1 SDCCAG8 SEC24B SEMA4A SH2B3 SH2D3A SH3BP1 SIRT7 SIX5 SLC12A3 SLC12A5 SLC12A9 SLC13A2 SLC16A3 SLC16A8 SLC19A3 SLC24A1 SLC25A10 SLC25A23 SLC25A37 SLC25A41 SLC25A46 SLC29A1 SLC35H1 SLC38A10 SLC39A5 SLC44A1 SLC46A1 SLC5A4 SLC7A14 SLTM SMARCC2 SMC5 SNRNP200 SNX21 SOX10 SPACDR SPAG5 SPATA7 SPATS1 SPDYE3 SPEF2 SPP2 SRPK2 SRRT STAG3 STAP1 STK11 SUOX SUPT6H SYN3 TACC2 TAF6 TBC1D23 TCTN1 TERF2IP TEX26 TFR2 TGFBR1 TH THNSL1 TIMP3 TJAP1 TLCD1 TLR3 TLR4 TMEM126A TMEM151B TMEM231 TMEM237 TMEM45A TMEM63B TMEM97 TMT1B TNFAIP1 TNFRSF10A TNFRSF10B TNFRSF10C TNFRSF10D TNFSF14 TNFSF9 TOMM40 TOPORS TRAF4 TRAPPC14 TRAPPC6A TREX1 TRIM32 TRIM4 TRIOBP TRIP10 TRIP6 TRNT1 TRPM1 TRPM3 TSC22D4 TSPO TTC8 TTLL5 TTPA TUBB4A TULP1 UBE2C UGT3A1 UGT3A2 UNC119 USH1C USH1G USH2A VAPB VASP VAV1 VCAN VEGFA VMAC VSIG4 WDPCP WDR18 WDR19 WDR59 WFS1 WHRN XPO5 YIPF3 ZAN ZBP1 ZBTB41 ZC3H10 ZCWPW1 ZFP1 ZFP36L1 ZFYVE26 ZKSCAN1 ZNF180 ZNF229 ZNF285 ZNF296 ZNF3 ZNF318 ZNF334 ZNF335 ZNF408 ZNF423 ZNF513 ZNRF1 ZNRF4 ZSCAN21 ZSWIM1
Column: CGE-102-414-s002.xlsx-All_variants_in_candidate_genes-Unnamed_11
Caption: All rare variants identified in candidate genes in EODM patients are listed in Table **S7**  Table S7 All rare variants in candidate genes in the 49 EODM patients  Click here for additional data file

Genes (22): ABCA1 ACAD10 APOE ARHGAP21 B3GLCT C3 C9 CETP CFH CFI CIMIP1 CNN2 COL4A3 COL8A1 LIPC MMP9 RAD51B SLC16A8 TGFBR1 TNFRSF10A TRPM3 VEGFA
Column: CGE-102-414-s002.xlsx-All_variants_in_candidate_genes-Unnamed_12; CGE-102-414-s003.docx-0-Gene
Caption: All rare variants identified in candidate genes in EODM patients are listed in Table **S7**  Table S7 All rare variants in candidate genes in the 49 EODM patients  Click here for additional data file

Genes (30): ABCA1 ABCG1 ABCG4 ABCG5 ABCG8 ACAT1 APOA1 APOA5 APOB APOC2 APOE CETP CYP27A1 CYP46A1 CYP4V2 GPIHBP1 LCAT LDLR LDLRAP1 LIPA LIPC LMF1 LPL MTTP NPC1 PCSK9 SCARB1 STAP1 TSPO VEGFA
Column: CGE-102-414-s001.xlsx-Candidate_gene_lists-Unnamed_2
Caption: mimic AMD. 21 , 22 Details of the gene lists are provided in Table **S2**  Table S2 Candidate Gene Lists  Click here for additional data file

Genes (15): APOB APOE C3 CCL2 CCR2 CD36 CFH CTSD CX3CR1 CYP27A1 DICER1 HTRA1 LDLR SOD1 SOD2
Column: CGE-102-414-s001.xlsx-Candidate_gene_lists-Unnamed_3
Caption: mimic AMD. 21 , 22 Details of the gene lists are provided in Table **S2**  Table S2 Candidate Gene Lists  Click here for additional data file

Genes (8): ABCA4 ABCC6 BEST1 FSCN2 IMPG1 PRDM13 RP1L1 TIMP3
Column: CGE-102-414-s007.xlsx-Blad1-Supporting_Information_Table_S5_Rare_variants_in_inherited_retinal_dystrophy_genes
Caption: nonsense, frameshift, protein‐altering or splice‐site variants were identified in nine different IRD genes (Table **S5**)  Table S5 Rare variants in inherited retinal dystrophy genes  Click here for additional data file

Paper: PMC9825904
